Source: Rummagene, which extracts columns of genes from supplementary tables. Genes are given as human symbols even where the study used another organism, and not in the table's order.

Genes (13): CYP1B1, STAR, CYP17A1, HSD3B1, ACOT4, FOXO1, SCD, FGF7, GAPDH, LHCGR, FGF10, WNT4, IGFBP3
Column: Table_1.XLSX-Sheet1-Gene

Genes (2372): STK26, IL1R1, ITGB2, ZAP70, PPOX, PRMT1, NKX2-1, ULK1, TFF2, MTDH, TARBP2, HECTD2, MYO6, BUB1B, FOXF1, PYCR1, EOGT, DLL3, DERL1, RB1, CDK5R2, AXL, MAP3K3, XDH, TLR7, CCR2, ADAM21, AGA, TRIM55, NAE1, HDAC3, RGS4, WNT2, KLF5, SOX9, FAT1, TNFSF10, METTL14, PLCG2, PLG, POLG2, CREB1, CPT1C, TBC1D1, TEAD3, HOXD13, BMP7, ROCK2, TP63, KAT2A, PITX2, IRF6, GCLC, CGA, PRKN, TERT, CMKLR1, STK4, PTTG1, ENKUR, SOX4, MYOD1, SAA1, FABP5, GPBP1, ODC1, FES, NPC1, KMT2B, ARRB1, F2RL3, NOX4, ALDH1A2, MAP3K7, JPH1, SMARCA5, HOXA10, MOG, CTSS, PRKD1, CD38, MAPK14, GSN, CYP2E1, SMURF2, MYCN, CSF1R, LY96, TREX1, GDF2, PDK1, TYK2, BCL2, WDR73, SELPLG, WFS1, MAP2K2, CDKN1B, CCK, SH3TC2, TASL, ERBB4, KLHL40, ECM1, PTCH1, PSEN1, METTL3, EPCAM, UPF2, TSLP, OAT, FFAR3, SAT1, COL5A1, DHCR7, IKBKB, KIF18B, MIEF2, NKX3-2, DACH1, NPPB, TFEB, ZEB2, ZNF106, PTBP3, NLRX1, SMPD1, SUPT16H, HAVCR1, ITGB1BP1, CADM1, INSR, GPR4, PSMD4, LTA, CCAR1, ASXL1, HMGB1, ENPP1, ERBB2, CCL3, ITGA8, PIM1, NANOG, VAV2, MECP2, TAF1, KDM3A, IRF7, HGF, BMPER, IL23A, LPIN1, PDCD1, CAT, TSC22D3, NLRP3, COPS5, TNFSF9, IL2RB, SERPINB7, AKT1, PTH, RPS6KA5, NMU, BHLHE40, OTUB1, COL9A1, TRIM72, DNAAF5, GMFB, NTRK1, GPR151, SENP6, CASP4, CH25H, ACSS1, VEGFB, ITGAV, VEGFC, PHB1, NRXN1, ATXN3, CST5, SCGB1A1, CUL3, IL33, FKBP5, CCDC12, P2RY6, CISH, STAR, PAPPA, NKX6-1, TICAM1, KCNAB2, ZBTB20, SOCS3, TRIM41, FOXM1, ADRA1A, SYK, EPOR, KCND3, AVP, NEDD9, YBX1, SPINT1, IRF2BP2, ACVRL1, MYT1, GATAD2B, CDC14A, IL13, CKS2, XPA, CSF2RA, AIM2, PDZK1IP1, ESRRG, MAP3K8, DDR1, ADCY7, SLC7A5, EDA, APOA4, NSUN6, RIGI, GRN, HPSE, BRD7, EIF4G2, UBE2D2, CBFB, OSM, NOTCH3, CALCA, MAT2A, CADPS, C5, RUNX1, ATM, TNFAIP6, CSK, EIF2A, FBN1, SERPINC1, SFN, KCNE3, CBFA2T3, GALNT3, L2HGDH, NR2F1, SPRY2, PTPN3, ITGA3, FERMT1, IL2, IL4R, PLD1, DUSP11, LMO2, TRIM24, SIAH1, KPNB1, RETNLB, MBD2, IL6, CFHR3, AKAP12, PRELP, ICAM1, ECE1, KCNJ10, FASLG, DUX4, NFIA, ACSL5, CD274, STX6, NRIP1, MRTFB, RELA, GATA1, GAS2L3, CMTM3, CDK4, USP18, REL, THBS4, EFNB1, IRGM, IFI16, PRDM16, SEMA7A, GPR174, NCOA1, NR5A1, CIDEB, BAG1, FOXA2, IFNA2, TXNIP, ETV4, ASF1A, ADIPOQ, AQP11, MBNL3, PTBP1, FOLR1, ITGA9, SLC7A11, GDF15, KCNQ2, SGK1, MAPK12, GNRH2, LAS1L, S100A9, ACOX1, PER2, IRF5, NRAS, MYLIP, HMGN1, HOXD3, SH3GL1, GABARAPL2, S1PR2, MST1R, USP8, SESN2, EGR2, NKX2-3, CAMK4, ACE, LHX2, DSCAM, TWF1, ROR2, SAMSN1, DDX5, MST1, ITIH1, MFAP5, IMMT, BLM, KITLG, PAX5, NPC1L1, IL1RN, NGLY1, IKZF3, AGER, CLEC4G, CACNA1A, TOP2A, HNRNPU, AURKB, BID, LTB4R2, SIX2, ADAM10, JAG2, ADRA1B, EEF2K, EXOC7, MICU1, TBX21, EBF2, NPR2, PTGES3, DNAAF6, AGTRAP, FXYD5, EIF2AK2, HSP90AB1, CGAS, EPAS1, HOXB3, CYP1A1, PTCH2, FBXO25, PIM2, FOXP3, KLF2, GATA4, FST, FGF21, ZC3H12A, HOXA7, GLI3, E2F7, TIMP3, DIABLO, CCNC, CXCR4, PSMC5, BIN1, NFATC2, CD47, FGFR4, TEAD4, ZDHHC6, CAV3, ABRAXAS2, DOCK2, RNF5, POU5F1, CCL18, DRD1, NCOR2, BCO1, IFNGR1, DCAF1, RUNX3, HOXA5, PIP5K1A, HIVEP2, NGFR, MBNL2, TFPI, PDE8A, VIRMA, PDPK1, GRHL2, SMARCB1, FGFR2, SULT1E1, SPIB, FSHB, FANCD2, STK24, TRAF5, MTA1, HIVEP1, CCN4, PRCP, CLIC4, PNPLA2, CLEC12A, CD40LG, ERBB3, COQ7, TGFB1, CD36, ANPEP, ABCA1, USP7, LEPR, DIO3, GSK3A, ZNF32, MKNK1, DUSP10, MSTN, ZNF521, NSRP1, NFKB1, EFNA2, PPARGC1B, INSIG1, MEX3A, LYN, DCLK1, NEU1, CRH, ERF, CDK5RAP2, STARD5, FYN, COLQ, TWIST2, SREBF1, CHI3L1, TBX5, IGF1, RCE1, KMT2C, MMP13, FGF1, UCP1, GNB1, RTN4, MECOM, TMPRSS6, SERPINE1, SP100, HMGN2, AP2M1, CDC42, TUSC3, LRP8, USP14, MAP2K4, MAP3K14, RLIM, NOCT, ADAR, CNTF, EIF4EBP2, PECAM1, GNAS, PPIG, SFRP1, WBP2, HCAR1, IKZF4, TOR1AIP1, EXOC6B, NEIL2, RAG1, BTK, IFNL2, FANCA, ZBTB7B, PDCD10, SND1, SCD, SERPINB2, FOSB, SCN9A, TMEM106C, HRAS, COX6A2, TNFRSF1B, NDUFA13, MYC, ANGPTL3, ELK1, PAK2, ACOD1, POLB, TENM1, AQP1, MET, GCG, DPP10, ANTXR2, F5, FGF18, THRA, MBD3, COL17A1, SS18, RCOR1, DUSP4, INS, TCL1A, RANBP3L, HIVEP3, LPL, YARS1, TFRC, SPZ1, LMNB1, HDC, STAT6, FAM117B, SP1, NRTN, TCF7, DDIT3, AKT2, ZNF652, RASAL2, CEMIP2, HDAC11, ZNF395, CTSG, RGS2, KMT2A, TRA2B, TET2, THEM6, NCOA2, AMFR, LCN2, ST8SIA1, TRIM29, RPS6KA2, ATP6V0A2, PLCG1, ULK4, LHCGR, GJA1, CDH3, IRF8, RANBP9, SIAH2, BNIP3L, PDGFB, IL11RA, IFNA4, SUCNR1, NRG1, CDC6, YAP1, DLK2, MRAS, TCF20, ENPP2, TGFB3, FGF8, AGT, DMD, ALB, ELN, SLCO1C1, PRKCD, CYP46A1, PRKAR2B, MIA, BRD4, HNRNPL, TG, TFAM, ETS1, NFYC, CTBP1, PCDH11Y, CDK6, DGAT1, REN, FLT3, LPA, GREM1, LIF, RAF1, SYVN1, TRIP13, BMP15, ANXA7, RNF20, LLGL2, HAND2, RUNX2, MMP1, CXCL8, DGKE, NEUROD4, EIF4EBP1, DENND5B, POMGNT1, GABARAPL1, TIMP4, HOXB7, F3, CLOCK, FABP3, HMOX1, ZXDC, PDCD5, TXNRD1, PTEN, ATF3, NUMB, ZBTB18, PYGO2, ZBTB10, TLR3, MAPK3, HNF4A, TPPP3, SOAT1, ALX1, ZFP91, EGR3, ABL2, SAFB, CREBBP, PPP1R15B, CACNA2D1, HDAC8, FAM3B, SIX5, EPHA2, RRM1, KEAP1, FAS, RARRES2, TESC, TSPO, DDOST, KLF11, PDE10A, IL25, FAR1, PAK1, IL7, MBOAT7, SOCS1, ANGPT2, CTSB, RAB11A, TAP1, FOXO1, GJC1, TRIM37, P2RX7, TNFAIP8, FFAR1, MDK, LATS2, SNCA, ELOVL2, RHBDF2, DIO2, EIF4B, SP110, MGAT5, LIN28B, IFITM3, SELENOS, BCL2L11, IRF9, SPIN1, LDHA, POMC, FANCC, MVK, HNF1A, KLF10, PPRC1, PEX5L, TCF7L1, PKM, ILK, MMP9, MYBL2, RCAN1, DLL4, MAG, GPR39, RND3, KAT2B, HOMER2, HSP90B1, VIP, PTH1R, DLK1, ATP8A2, NR2F2, TIA1, PBRM1, MEST, UBR1, POU4F1, ADORA2B, CD40, NEU3, INSL5, CCND1, LGALS3BP, BMP6, SLC16A2, IL1B, NOS2, ITCH, PCBP1, PIN1, HIPK2, CEBPA, HRG, BMP2, HNRNPK, CFB, PENK, CCL5, SNAI1, RRAS2, IFT57, APOH, RABL6, CERS2, MEDAG, CD5, FADD, CD209, PON2, ARID2, RAD51, SMAD1, EXO1, PBX2, FZD4, MDM4, SPHK2, WWTR1, RAI1, PLAU, TOX, PROX1, UBR5, EPHB6, TAFAZZIN, PEX5, FOXC1, CSF3, OGT, ITK, NFATC4, IGFBP2, TRIM2, GFPT1, S100B, HOXC6, KISS1, ID4, ARRB2, NR1H3, C1QA, HOXA3, MAFA, CCL4, CCL11, HOXD11, ZNF217, BRCC3, IL22, FOXL1, SERPINA3, SLC22A5, NPM1, KIF26B, CIC, RIPK3, MEN1, RNF181, LRP1, SPON2, SMARCE1, QRFP, ARNT2, ZNF410, EFNA4, FBXW7, TP53, OXT, NCOA4, LDLR, GSTO1, LIPG, SPDEF, ZNF281, HAS2, GFRA2, ARG2, MED16, ANGPTL6, G0S2, PDX1, PTGFR, ATP6V1C2, ASXL2, IFT20, CEBPD, SFTPC, PDE4D, PITX3, IFNW1, LUM, HFE, DRD3, PAX3, ZMYND10, CDK9, PFKP, SOX7, ZEB1, IL20, TFAP2A, SERPINB3, RHOJ, METTL4, PLD2, GNAQ, CITED2, GPER1, H1-6, ZNF750, DSPP, TMPRSS4, CAPN6, FGF9, SOX11, SPINT2, IFNL3, ARHGEF11, IL9R, MRAP2, FKBP10, ARID1A, PDCD4, IL18, IKZF1, RC3H2, PELP1, PLCD1, PDGFD, CYP11A1, IFIH1, HSPG2, NQO1, NPTX1, MTOR, LIPE, CALCRL, ARMCX3, FOXC2, S100A10, HMGA1, ACKR2, PRKCA, GALNT4, EGFR, ATP2B2, ADM2, HEMK2, HSD17B3, CDKN1A, TNFRSF17, GPX8, YTHDC1, LTBR, S1PR3, CERS5, TIMP1, MAPKAPK2, DNMT3B, GPX1, DCN, NUP62, STAT5B, BIRC5, PSMB11, NOSTRIN, GPR132, DENND1A, PLA2G6, KAT6A, STIM1, HOXD8, RAPGEF3, GRK3, PKNOX1, REST, IGFBP3, AGTR2, NOTCH4, JUNB, ID2, ITGA4, ITGB3, EFNA1, PDE3A, MAP2K5, CAV1, CCL2, CDH11, ASCL1, ADAM9, ICOS, DSCAML1, ALOX15, RXRB, USP1, PRKRA, ITGA5, UGDH, CRP, MED13, GNLY, COP1, SP3, GNA15, NRCAM, RGS6, RLN2, SUB1, ZBTB48, SCGB3A2, IFNAR1, MEIS1, IL32, GABARAP, HTR2B, IFI30, IL6ST, BAX, KDM8, CARD9, TBK1, GHR, FGF4, TWIST1, KLF15, BAZ1A, TM4SF5, SLC30A7, USP15, GLIS1, CDK19, GRIN3A, RAPGEF4, LPAR1, KCNJ2, ADAM12, HYAL1, IKZF2, SRSF3, PIK3CA, VIM, PTAFR, TNFRSF8, ANXA1, LGALS3, CNOT7, MAML1, IL15, RHOV, MEF2A, DRP2, CDK2AP1, CUZD1, SLC27A2, RPS6KB1, SETD2, BMP1, ACE2, PRMT2, PLAT, FSHR, FHL2, LOXL3, MARCKSL1, PPBP, BDKRB2, NR4A3, PRDM1, TPH1, MAFB, CRY1, CHUK, CHIT1, INHA, JUND, FTO, HOXD10, CD200R1, PPARGC1A, LY6E, DLX5, ATIC, NR3C1, SENP3, BMPR2, OSCAR, E2F6, STAP2, HSD17B1, PIAS1, BMAL2, CD53, ATP6V0C, H3C14, DHX9, DHCR24, HTR2A, DLGAP1, UHRF1, PON1, FMR1, KNG1, VEGFA, UCN2, GSR, BANF1, A2M, LDLRAP1, GCLM, EFEMP1, DEF6, SSB, MFSD2A, SRC, CASZ1, GATA3, EIF4E, IPMK, USP22, GPLD1, JAK1, IFNA17, CNPY2, IQGAP2, TGM2, RRP15, NFATC1, ADCYAP1, FOSL2, ACLY, TNFSF13B, SELP, PTPN1, TSHZ3, LHB, PHLPP1, OXTR, NQO2, RBPJ, IL3, RAD21, MUC1, EHMT2, HPS1, E2F3, P2RY1, LGALS1, ALKBH5, THBS1, WNT3A, ERCC4, FOXO3, NBR1, RNASEL, DMRT1, GH1, MED13L, MS4A1, LGALS9, PGF, CDK1, HELZ2, ZNF385B, STEAP3, MSC, PIK3CG, ARID3A, YTHDF2, OSMR, IL9, CYP27B1, MAPK7, KCNK9, IRF3, ACVR1, MFAP2, FEV, GNA14, MAPK8, BAZ2A, ERFE, CFTR, EOMES, SLC15A4, ISL1, HNF1B, CST3, PAF1, MYPN, SRXN1, TBX3, HNF4G, SOX8, CCN5, KIF3A, NOS1, NFYB, PHF8, ELOVL3, IDH1, ADAMTS12, IL12B, P2RY2, MGLL, APOE, ETS2, PDE4A, SOX18, SIRT2, ADRB3, TRH, ATP5IF1, NODAL, ADAM17, PDZK1, FGF3, ALOX12, TBXT, NOD2, NAB1, GRIN2A, HMGB2, FMO3, ATG5, THPO, SLC2A10, NR1I2, CD24, LRP5, KRT5, PTGIS, TET1, LY6K, E2F1, IL10RA, CFH, SHOX2, MMP7, ERN1, MEMO1, WWP1, PKP2, STK40, ROCK1, ZNF598, CP, ATAD3A, SHC1, SHANK3, CERS6, SMPD3, PTGS1, WNT10B, KLF6, SLC6A4, ATG16L1, SATB1, ADAMTS18, AMH, IRF1, VTN, NGEF, ZNF768, SRA1, NCSTN, P2RY4, POU2AF1, DEPDC1B, NUP155, IRF4, PARP2, EPHX2, NFIC, TCIM, CCRL2, DICER1, GNMT, SUZ12, NAMPT, PCYT1A, STRAP, IL27RA, ISG15, CHGA, TNNI3, SP6, CIP2A, STAT1, TNFRSF12A, KDM6B, COL4A3, DAB2IP, PPP2CA, HTR1A, DNAH8, FHL1, HDAC2, SALL4, COL1A1, RBCK1, SERPINA6, SERPINF1, IGF1R, DNM1, E2F4, PHLPP2, GATA2, EED, MAP2K1, EAF2, SUMO3, PHLDA1, TNK1, BIRC2, GAB2, INSIG2, TNF, NTF3, HOXA13, FDX1, CDH5, HLX, PRL, EFEMP2, PINK1, TRIM58, BGN, HCRT, ARID3B, GALNT6, PIAS2, NTF4, S100A8, ARNT, RAB4A, ANGPTL4, HNRNPH1, PIM3, BCL6, ELK4, LIN9, MTO1, SERPINH1, RRM2, SFRP4, TELO2, BSG, MAPK8IP2, NHLH2, TGFBR2, LAMC2, SDCBP, NSD3, ESR1, BEX2, PTPRB, CD44, DUSP5, PROCR, CUX2, PRODH, TAC4, DIO1, NOS3, FRMD6, ENG, EDN1, MGAT3, CEBPB, PDGFA, IL38, DNM2, SOCS6, CARHSP1, AMBRA1, PALMD, STAT5A, IFT88, ETV6, BTNL2, IKBKE, NFYA, DKK1, CTF1, CUX1, LY75, TARDBP, CLEC1B, IL7R, CXCL12, SPINDOC, CCL7, MC4R, FOXA3, IL5, KIT, HOXB9, IRS2, SMARCA4, BCL3, RNF31, KDM4B, TRMT13, NR5A2, HDAC6, NOTCH2, PIEZO1, SERTAD2, PTPRC, CREM, HOXC8, CTNND1, HAVCR2, RORA, DRD2, TXN, CLCN3, CTSE, ELF1, FGF7, RNF111, WT1, ERG, GDNF, IHH, SPI1, PRKAA1, SATB2, KLF4, PML, CD28, SFTPA1, IBSP, RGCC, GGCT, NOX1, AHI1, SCIN, TRIB3, RELB, MYL2, SMOC2, CASQ2, IFNB1, LMNA, DYSF, SKIL, FASTKD4, ALOX5, SOX1, ZFPM1, FOXP4, TFAP4, CLEC10A, YOD1, TREM2, HNRNPC, DAB2, PIK3C3, MAFK, UBAP1, IKBKG, LBP, APEX1, SLC9A1, SETDB1, FLT3LG, MED1, HOXD12, NLRP12, RETN, ASH1L, MARCHF6, PTPN6, CLDN7, DYRK1A, FBXW8, SLC13A1, GDF11, BACH2, GSK3B, ASGR1, ZFP36, BRD2, IL6R, LGR4, HNRNPA2B1, MADD, TYRO3, EID2, LEF1, VCAN, ST13, ETV7, UCN, TFEC, PRLR, IL21, BRAF, FOXL2, RXFP2, TRAF3, CBL, SLC14A2, S1PR1, HIC1, CLEC14A, MYOCD, PPP3R1, UBD, EP300, TIAM1, MIF, HNRNPD, TCF4, INHBE, ESR2, ARSA, MAP2K7, PPARA, TGFA, LEP, MAF, FDFT1, H2BC17, HSPB3, SOX3, MYOC, USP36, CDH4, EP400, BTG2, PCYT2, PAX7, ATF2, DLL1, CD5L, CDKN2C, MGP, PRKG1, PHEX, LACTB, MAGED1, TSC2, ERCC6, TP73, MFGE8, HBB, ATN1, SMAD2, CD163, BCOR, LRP6, PTHLH, FNDC3B, HOXB5, SP4, DLC1, CYP19A1, RAB27A, FLCN, FBLN5, CASR, PLP1, GAST, NR4A1, KCNK2, EFNB2, OVOL2, S100A6, UBE3D, PLIN2, SOX10, FOXA1, KLK10, MAPK11, ATP7B, ACAT1, KLF7, BACE1, BAMBI, MAPK8IP1, HSD11B1, ADA, CEMIP, FBXO42, NR1D2, HSP90AA1, LAMP2, RBX1, RC3H1, ATP6AP2, TRPS1, YY1, TFE3, NCOA3, RPS6KA3, NTRK3, WNT5A, FER, GRK2, GNB2, CXCL5, MYF6, THBD, DUSP2, OGA, YES1, ELMO1, ANXA2, PCSK9, BMX, HMGA2, RNF2, PROC, GMNN, HBEGF, KCNIP1, RARB, PHF21A, SNCG, NPS, ARID4A, LAMA2, BSCL2, MAPK1, NR1I3, ROR1, DSC2, IL12A, KCNIP3, CLU, C9, BAHCC1, KRIT1, PTGER4, LRRFIP2, FOSL1, DDIT4, F10, TNFSF11, CIDEC, CISD2, ITGB8, MRAP, ATG7, IAPP, DDX25, NDUFS4, CCL3L1, BMI1, PIK3R2, F2R, SFTPD, SFPQ, WWC1, UBE2O, GFI1, PRKAG3, POU2F2, STAT4, LATS1, IFNG, NR0B1, H2AZ1, ENPP7, PHACTR1, IL12RB2, SOD1, DPP4, STK11, RELN, RHOA, UBR2, PTPN2, TNFRSF14, STK39, L1CAM, DIPK1C, SPRY1, EGR1, LPCAT3, SCLY, RTKN, SOD2, ZUP1, PIWIL4, PSMC3IP, STAT2, IL1A, MGA, ATF4, CX3CL1, DDR2, GLDN, TRAF3IP2, AP3D1, QKI, TRAP1, HSPA9, SENP1, NEUROG1, GRB10, ZBTB17, RXRA, CCN6, ACSL4, TAB1, UVRAG, ST6GAL1, TTK, TTYH3, BMP10, ST6GALNAC1, ESRRA, MYZAP, HTR7, TAL1, EZR, SMAD3, ADM, EHF, ALK, SLC2A1, GBP5, MRTFA, VHL, TOLLIP, WTAP, CDK7, SOST, MAP3K1, NOTCH1, JAK2, PRTN3, LOXL2, NFAT5, ATXN7, DLX6, LOXL1, FCGR2A, GOPC, DBI, PRKG2, BARX2, CTBP2, HADH, DHX36, NR1H4, HMGXB4, NR0B2, COL18A1, PLIN1, CACNA1C, HEY2, CCR5, SQSTM1, EXT1, TLR2, GCH1, MDM2, EEF1A1, CYP7B1, TACSTD2, NDP, LTBP1, EZH2, EDNRA, S100A4, SLC2A11, MEF2D, HNRNPLL, IRS1, EREG, DDB1, BDNF, EEF1D, SCAP, USF1, FURIN, TNFRSF10A, PRDX2, TRAIP, HPN, EDN3, WNT1, RASA1, LHX1, CDK5, RBP4, TREM1, CD3E, TGFBR3, MMP2, CSNK2A1, CHRM1, TCF21, RYK, PRKCE, DLX1, TFAP2C, IDO1, PGR, CCN2, LCOR, CD81, KDM2B, VDR, MMP14, HNRNPAB, CRTC1, NKX3-1, CTLA4, DDX17, ZBTB16, C2CD5, KDM6A, ITPR2, E2F8, SHH, EFNA5, TRIM31, BCAN, CSF2, URM1, TXLNG, SIGMAR1, MVP, MAGI1, SMAD7, COX4I1, TLR9, SREBF2, MAP2K6, AIP, PLCL1, APC, SASH1, TNC, IFNE, SRD5A1, SLC27A5, JUN, MAPK10, PPIF, KRT80, USP19, PIMREG, AGTR1, HDAC1, IFNK, APP, SIRT1, HDAC4, C3, PTGER1, GPBAR1, PLA2G2D, POSTN, IL13RA2, PKD1, RET, PLK2, PRKACA, GNRH1, ADAMTSL2, SOX13, GLB1, SPARC, TCOF1, CERK, ACACA, AREG, APOA1, B4GALNT1, CNTFR, CKAP2L, MLX, IL36G, LTB4R, E2F5, ACKR1, RAB7A, DMP1, GPD1, ARID4B, OGG1, GPR34, GRIN1, TGFBR1, CELA3B, SELL, PLK1, ID1, NFE2, IL4, ARHGEF2, KDR, SIX1, RACK1, ITGB6, CYP1A2, PEMT, RBL1, HTATIP2, PTGS2, FAF1, KAT5, SFRP5, SIRT6, INHBA, NPY1R, FCGR2B, PTGER2, STING1, ABCA4, IRAK4, MED12, OTX2, IFNLR1, MAPT, RHO, PARG, STAG2, TNFSF15, MBP, TBX2, FGF2, NFKBIB, BARX1, SRSF2, BMPR1A, RBM39, NME1, DTX1, DSP, PPARG, ESRRB, CASP8, PRKCB, MYRF, CHD4, HSPB8, PTP4A3, SPP1, EFNA3, CXCL10, OLR1, PPP3CA, POU3F4, NR4A2, CYSLTR1, TRIM28, C5AR1, THRB, TEAD2, ADRB2, HIBCH, HOXA9, PIAS3, PRKCZ, SLPI, SGPL1, TRPM7, IGFBP1, CTNNB1, ILF3, CD2, DGCR8, RNASEH2A, PRNP, MATK, ADRA1D, PTN, GDF9, PDLIM2, ACVR1C, ACSL3, IL11, ABL1, EHMT1, TLR4, CEBPE, MYD88, INHBB, EIF3E, CYP51A1, TMEM106A, FOXP1, SNX27, SMO, FGF19, GNAI2, CXCL1, PDLIM1, THY1, MAP2K3, CFL1, NF2, ELANE, PROM1, KLKB1, ITGB4, RIOX1, SURF4, RYBP, GABPA, DUSP1, ELAVL1, FSCN1, FABP4, ETV2, IFNL1, NMNAT1, PTK2, AIRE, TCF7L2, NFASC, SMARCA2, BLK, LDB1, PLAUR, RPL13A, ZNF746, TBXA2R, EGLN1, PLK4, PAX8, F2, HSD17B4, RB1CC1, ARL4D, DGAT2, ZIC5, F7, UBE2E2, HADHA, CPXM1, F2RL1, KLF3, GNE, CTSK, PSEN2, IL17F, ID3, SOX17, CANX, ATOX1, KMT2D, CCR1, S1PR4, BMP4, TRAF2, RAG2, TCF12, PFKFB3, GJA3, CHRNA1, STC1, POLDIP2, EIF2AK4, SST, KCNN4, COL7A1, UXT, BGLAP, MRGPRX3, TMPO, CEACAM1, BRCA1, NFKBIA, FCGR1A, CDK5R1, NR1H2, FADS2, IL27, TGFB2, PARPBP, STX18, IFRD1, CLEC11A, MTA3, NREP, SUMO2, SMAD5, RELL1, SCUBE3, HIPK1, AHR, USF2, CCKAR, EPO, CD83, RALA, WNT4, CHEK1, SOX14, KLB, SPHK1, EIF6, TNFRSF9, POR, COMMD3-BMI1, PDGFC, NET1, FOXO6, GPRC6A, MYB, SCARB1, APOC1, IRAK3, RRP1B, DPP3, CPT1B, NPR1, CCL20, KDM5B, SSTR2, ITGB1, ETV1, IL17A, KMT2E, CCNE1, CDC20, ACKR3, ZMPSTE24, NR1D1, RXRG, SLC25A13, SNAI2, EPHB1, ARHGAP31, LASP1, IL10, SH3BP2, RASSF1, DNASE2, MITF, PTPN23, SMYD3, AGR2, CNR1, CSF3R, NONO, TPM3, ATF1, BATF, BMP5, FN1, CBX5, CR1L, PRRX1, DHH, CASP1, TSC1, MAPK9, CNPY3, PPARD, MPZ, NLGN1, ANGPT1, ASAH1, FOS, MAGEA11, PTX3, RPTOR, MACROH2A1, PF4, BBS2, USP3, SKI, PODXL, ABCG1, TNFSF14, MAP4K4, CD14, USP37, PEBP1, OSTM1, HSF1, PCGF2, SRF, HAO1, ATP1A1, MEF2C, SKIC2, AGMAT, FOXG1, MBNL1, FGFR1, PTPRJ, TUT1, CCND3, HSPB2, NPY, VAV3, NAB2, EGF, GLI1, SLC8A1, GSE1, CDX2, NRP1, GPX4, ACACB, CX3CR1, TAF4, STAT3, ELOVL5, GLUL, AKR1B1, BCO2, PRKAA2, PRAG1, PARP3, IGF2, PAX2, CCN3, HERC3, TNFRSF1A, GIP, SH3KBP1, TMBIM1, MZF1, LAMTOR1, HSPA5, HPGDS, RORC, TIRAP, DSG2, PCDH10, VCP, SOX2, BCL2L1, KRAS, KDM3B, HTT, CAMP, ELF2, NR3C2, EIF2S1, FGF10, ITGBL1, CDKN2A, CPE, GATA6, GLI2, NUPR1, SIM1, MEOX2, WNT7A, MNT, ADGRE2, APLNR, JAG1, KL, MAVS, NFE2L2, PDK2, RAB1A, C3AR1, PARP1, EMP3, PTGES, IL17RA, MGAT1, ABCB4, NDRG2, PAX6, TRPM3, RIPK2, ACTN4, IL31, SCX, XRCC5, H2AX, CSF1, DOCK8, SMC1A, CHADL, RGS10, IFNAR2, RAC1, CDH1, TAC1, ANKRD1, APLN, RARA, RBM5, ETV3, TGFB1I1, KDM1A, GAL3ST1, ILKAP, SCP2, MERTK, PTPN11, NTRK2, INTS11, PIK3R1, NKX2-5, LY86, ITGAL, FOXO4, IRF2, RPSA, HIF1A, RBBP4, CYP7A1, PER1, PURA, AGPAT2, EPHB4, NFIX, SLC2A5, EBI3, BCL11B, NFKB2, NSD2, TET3, CORT, COMMD1, LTK, MAFG, CD4, MAPK13, RPA1, TRIM9, MFAP4, LOX, CCDC3, DEPTOR, FASN, PMCH, ZNF367, NFATC3, AR, ZDHHC12, NT5E, CPSF3, DNMT3A, CYP1B1, TCF3, ATXN1, SORL1, OCLN, BMAL1, PDE6B, CD200, AZGP1, NCF1, LRPAP1, B3GALT2, CLPX, RNF138, GPS2, PLIN5, TRIM54, RCN3, PLAG1, ANGPTL8, CBX7, EWSR1, FLI1, CTR9, ITGA11, EBF1, PCLAF, NFIB, AKT3, NCAM1, EHHADH, PLAAT3, HMG20A, RNASEH2B, TNFSF12, TNFRSF10D, SMAD4, SBDS, TLN1, IL19, GCNT1, CLEC4A, RAB2A, MSI2, LAMC1, PRKCQ, IGF2BP1, LAMA4, ETV5, DPEP1, CCN1, EEIG1, NGF, ORAI1, CERS4, TYROBP, NFKBIE, DNMT1, FGFR3
Column: Table_3.XLS-Sheet0-2000-2023_QIAGEN_All_rights_reserved

Paper: PMC10808629
